Paper: PMC10781468
Source: Rummagene, which extracts columns of genes from supplementary tables. Genes are given as human symbols even where the study used another organism, and not in the table's order.

Column: aging-15-205312-s001.docx-0-m6A_methylation_modification-related_proteins_1
Caption: methylation modification-related proteins on RNA metabolism and the outcome of disease are summarized in **Supplementary Table 1**
Genes (12): YTHDC1 IGF2BP2 METTL3 FTO YTHDF1 WTAP YTHDF2 METTL16 METTL14 ALKBH5 RBM15 IGF2BP1
